Paper: PMC8798056
Source: Rummagene, which extracts columns of genes from supplementary tables. Genes are given as human symbols even where the study used another organism, and not in the table's order.

Column: tcr-08-04-1046.nxml--mRNA
Caption: and their target DEmRNAs. Finally, 57 LUAD-specific target DEmRNAs (41 up- and 16 down-regulated) (**Table 3**)  mRNAs in ceRNA network of LUADHOXC13SALL1HMGA2SALL3FOXL2HOXA10IGF2BP3MYCNDEPDC1SMOC1NPTX1COCHPSAT1SSX5ELAVL2PBKCCNE1CEP55SLC7A11EFNA3EGLN3CCNB1RETCOL1A1HNF4AE2F7CLSPNHOXC8TBX18KCNQ5KIF23CBX2CDC25AHMGA1CHEK1MCM4COL5A2PFKPHOXB7CCNE2MIXL1PTX3PROK2LDLRSLC1A1OSCARDLC1KLF4BDNFTGFBR3ARHGEF26SELEARCCLIC5RS1TMEM100SERTM1
Genes (57): OSCAR, CCNE1, EFNA3, PSAT1, TGFBR3, KLF4, TBX18, PBK, IGF2BP3, CLSPN, KCNQ5, SERTM1, E2F7, NPTX1, ARC, DEPDC1, MIXL1, HOXA10, CLIC5, SLC1A1, MYCN, COL5A2, COCH, MCM4, HOXC13, CHEK1, SLC7A11, BDNF, KIF23, HMGA2, CCNB1, SMOC1, CBX2, EGLN3, FOXL2, COL1A1, HOXB7, RS1, TMEM100, ELAVL2, RET, SELE, CCNE2, PFKP, SSX5, LDLR, SALL1, CDC25A, ARHGEF26, HMGA1, HOXC8, HNF4A, SALL3, DLC1, CEP55, PTX3, PROK2
